Gene lists read by software from the paper's tables and supplementary files (Rummagene). Names were converted to human gene symbols, whatever the organism studied; row order is not kept.

Genes (74): ABCB4, ABCC8, ACADM, ACADSB, ACSF3, ALDOB, ALOX12B, ALOXE3, APC, ASL, ATM, ATP7B, BARD1, BBS1, BBS2, BCHE, BRCA2, BTD, CAPN3, CLCN1, CPT2, CYP1B1, DHCR7, DOCK8, DPYD, ERCC2, ERCC6, FAH, FBN1, FKRP, G6PD, GALK1, GCDH, GJB2, GLA, GLDC, GPD1L, HBB, HFE, HLCS, HSD17B4, IL7R, KCNE2, LDLR, LDLRAP1, MEFV, MPL, MSH6, MUTYH, MYBPC3, MYH7, MYL3, NAGA, NBN, NDUFAF5, NGLY1, NPHS1, NPHS2, OCA2, PAH, PCSK9, PKP2, PMM2, POMGNT1, PTEN, RAG1, RPGRIP1, SERPINA1, SLC26A4, SMPD1, SOS1, TCIRG1, TSEN54, USH2A
Column: 12864_2025_11889_MOESM1_ESM.docx-3-gene

Paper: PMC12326712
